Paper: PMC5748874
Gene lists read by software from the paper's tables and supplementary files (Rummagene). Names were converted to human gene symbols, whatever the organism studied; row order is not kept.

Column: CMM-17-200.nxml--Unnamed_0
Caption: **4**  IPA Upstream regulators associated with the genes selected from literature analysis and co-expressed genesCDKN1AARERBB2FOXO1TNFFOXM1estrogen receptorESR1ESR2LGALS3TP53
Genes (10): FOXM1, TP53, FOXO1, LGALS3, ESR2, CDKN1A, ERBB2, TNF, AR, ESR1

Column: CMM-17-200.nxml--Unnamed_1
Caption: **4**  IPA Upstream regulators associated with the genes selected from literature analysis and co-expressed genesCDKN1AARERBB2FOXO1TNFFOXM1estrogen receptorESR1ESR2LGALS3TP53
Genes (8): NUSAP1, VEGFC, FOXM1, RRM2, AGR2, MT-CO2, MUC1, DEPDC1
